Source: Rummagene, which extracts columns of genes from supplementary tables. Genes are given as human symbols even where the study used another organism, and not in the table's order.

Genes (5): GAPDH, CASP1, NLRP3, MMP13, P2RX7
Column: 8868361.f1.docx-0-Gene_Name
Caption: Figure S1: differentially expressed genes and P2X7 expression. (a) Volcano plots were constructed using fold change and p values, demonstrating varied mRNA expression between healthy and OA cartilage samples. (b) Expression of P2X7 in healthy and OA human knee cartilage tissues. Figure S2: rat primer sequences. Figure S3: unmerged pictures from Figure 4. Immunofluorescence analyses confirmed that MIA treatment significantly increased NF-κB p65 nuclear translocation and caspase-1/PI uptake, while decreasing collagen II expression. However, treatment with A740003, Bay 11-7082 (NF-κB inhibitor), and CY-09 (NLRP3 inhibitor) significantly reversed MIA-induced damage, while BzATP treatment aggravated it (scale bar: 50 μm). Figure S4: unmerged pictures from Figure 7(d). As expected, TUNEL staining revealed that BzATP treatment accelerated chondrocyte death. However, treatment with inhibitors reversed the OA-like phenotype (scale bar: 50 μm)  Click here for additional data file

Paper: PMC7834826
